Paper: PMC4499128
Gene lists read by software from the paper's tables and supplementary files (Rummagene). Names were converted to human gene symbols, whatever the organism studied; row order is not kept.

Column: supp_gkv500_nar-00483-x-2015-File011.xls-Sheet1-Unnamed_3
Caption: SUPPLEMENTARY DATA
Genes (121): ACTG1 ACTR3B ADAM9 ADGRF3 ANKRD37 B2M BRIP1 BSCL2 CAVIN3 CCDC97 CCN1 CFLAR CHMP1B COPS5 CSNK1G3 CSPP1 CTHRC1 DALRD3 DRC9 EIF4A2 FAM177A1 FANCM FKBP3 FTH1 GADD45A GGNBP2 GIN1 GNG3 H1-4 H1-5 H2AC11 H2AC12 H2AC13 H2AC15 H2AC16 H2AC17 H2AC18 H2AC19 H2AC4 H2AC6 H2AC7 H2AC8 H2AJ H2BC11 H2BC12 H2BC13 H2BC15 H2BC17 H2BC5 H2BC9 H3C10 H3C2 H3C4 H3C7 H3C8 H4C4 H4C5 HACD2 HINT3 HNRNPA1 HPDL HYPK JTB KCTD20 KLF5 KLF6 LMLN MAN2C1 MBNL1 MGME1 MRPS18B MSH4 MT2A MTF2 NFKBIZ NFS1 NUP42 ORMDL2 PEG10 PHLDB2 POFUT3 POLDIP3 PPP1CB PPP1R10 PPP1R35 PSMA7 PSMB1 PSMB3 PXT1 RABGGTB ROMO1 RPL3 RPL4 RPL7A SARNP SELENOI SERINC4 SGCE SLC12A2 SLC3A2 SLFN5 SNAPC3 SNX5 SOD2 SORT1 SPTAN1 SRP72 SS18L1 TBP TCIM TLCD1 TM2D2 USPL1 VPS9D1 ZBED11 ZFP36L2 ZNF276 ZNF460 ZNF507 ZNFX1 ZWILCH
